Paper: PMC7765181
Source: Rummagene, which extracts columns of genes from supplementary tables. Genes are given as human symbols even where the study used another organism, and not in the table's order.

Column: jpm-10-00281.nxml--Gene_Name
Genes (7): LAMA2, SCN1A, SMARCA4, SPTBN2, SUOX, SZT2, UBE3A
